Paper: PMC11647610 (part 2 of 3)
Source: Rummagene, which extracts columns of genes from supplementary tables. Genes are given as human symbols even where the study used another organism, and not in the table's order.

Column: mmc2.xlsx-Table_S3E-Table_S3E_Differentially_expressed_genes_between_high_AAV_producer_cell_lines_AC112_AC230_vs_base_AC1P_and_mid_AC203_producer_lines_before_transfection
Genes (936): AASS, ABCC4, ABCC6, ABCG1, ABHD1, ABTB3, ACAN, ACOX2, ACOXL, ACSL4, ACSS1, ACSS3, ACTC1, ADAM8, ADAMTS12, ADAMTS2, ADAMTS8, ADCY5, ADCYAP1R1, ADD2, ADGRB1, ADGRG2, AFF2, AGA, AGMAT, AIFM1, AK7, AKR1C1, AKR1C2, ALDH1A3, ALDH1L2, ALG13, ALPK3, ALPL, AMBN, AMER1, AMH, AMIGO1, AMMECR1, AMOT, ANGPTL2, ANKRD24, ANKRD34B, ANO1, ANOS1, ANXA1, APC2, APH1B, APLN, APLP1, APOBEC3B, APOBEC3F, APOBEC3G, APOE, ARG2, ARHGAP20, ARHGEF16, ARID3B, ARL10, ARMCX2, ARMCX3, ARMCX4, ARMCX5, ARMCX5-GPRASP2, ARMCX6, ARPC4, ASAP3, ASB9, ATF3, ATG4A, ATP11C, ATP2A3, ATP6AP1, B3GALT5, B3GNT7, B4GALNT4, BARHL2, BCAT1, BCL11B, BCOR, BEX1, BEX2, BEX3, BEX4, BMP2, BMP7, BNC1, BPNT1, BRCC3, BRK1, BRME1, BROX, BRSK1, BTG2, C11orf96, C14orf39, C16orf96, C1GALT1C1L, C1QTNF1, C1orf216, C2CD4C, C3, C6orf132, C9orf40, CA2, CACFD1, CACNA1C, CACNA1H, CACNA2D2, CASP8, CBFA2T3, CBX4, CCDC136, CCDC170, CCDC184, CCDC7, CCDC80, CCN1, CCN2, CCNQ, CD101, CD24, CD3G, CD40, CD99L2, CDC16, CDC42BPG, CDCA7L, CDH1, CDH23, CDH3, CDHR1, CDKN1C, CDO1, CDX2, CEL, CELF2, CETN2, CFAP251, CFAP263, CFAP410, CFHR1, CHFR, CHIC1, CHRD, CHRDL1, CHRM3, CHST15, CHST8, CILP2, CITED1, CITED2, CITED4, CLCA2, CLCNKB, CLGN, CLIC2, CLIC5, CLIP4, CLU, CLVS2, CNNM1, CNRIP1, CNTN1, CNTNAP2, CNTROB, COCH, COL14A1, COL17A1, COL18A1, COL21A1, COL24A1, COL27A1, COL4A5, COL4A6, COL5A1, COL5A2, COL9A3, CORO2B, COX20, CPT1C, CRACR2B, CREB3L1, CREM, CRLF1, CRTAC1, CRYAB, CRYBG1, CSDC2, CSF1R, CSPG4, CSRP1, CSTB, CTF1, CTH, CTSS, CUL4A, CXCL6, CXCR4, CYB561, CYB561D2, CYB5D1, CYBRD1, CYP26A1, CYP2S1, CYRIA, DACH2, DCAF6, DCHS2, DCUN1D2, DDIT4, DECR1, DEPP1, DERL3, DHCR7, DHRS2, DIAPH2, DKC1, DKK2, DLGAP1, DLK2, DLL3, DMKN, DNAH14, DNAJC22, DNALI1, DOCK8, DOCK9, DOK4, DPEP1, DPP4, DPP7, DPYD, DPYSL4, DTX4, DUSP15, DUSP4, DUSP9, EBF2, ECEL1, ECHDC2, ECM1, EDA, EDA2R, EDNRB, EFHD1, EFNA2, EFNB3, ELF4, ELFN1, ELFN2, EMD, EMILIN3, EMP1, EMX1, EMX2, EN1, ENAH, ENOX2, ENPEP, EOLA1, EOLA2, EPAS1, EPB41L4A, EPCAM, EPDR1, EPHB1, EPHB6, EPRS1, EPS8L2, ERBB3, ERG, EVA1A, EYA2, F8, FAM111B, FAM133A, FAM174B, FAM181B, FAM199X, FAM20C, FAM228B, FAM3A, FAM78B, FANCD2, FANCF, FAT3, FBLN7, FBN1, FBN3, FCHO1, FEZF1, FGF12, FGF13, FGF5, FGFR2, FGFR3, FICD, FLNC, FLRT1, FLRT3, FLT1, FMR1, FN3K, FOXD4, FOXD4L5, FOXF1, FOXI3, FOXL2, FOXO6, FRK, FRMD5, FRMD8, FRMPD3, FRRS1L, FSTL4, FUNDC2, FUOM, FUT9, FXYD6, G6PD, GAA, GAB3, GABPB2, GABRQ, GADD45A, GALNT12, GALNT14, GALNT8, GALNTL6, GAP43, GAS6, GAS7, GBP2, GFI1, GFRA2, GHR, GLA, GLIS1, GLIS3, GLS2, GLYATL2, GOLGA8N, GPC4, GPC6, GPM6B, GPR146, GPR153, GPR156, GPR180, GPRASP1, GPRASP2, GPRASP3, GPRC5B, GPRC5C, GRAMD2B, GREB1, GRID1, GRIN1, GSAP, GSDME, GSPT2, GSTO2, GSTT2, GSTT2B, GUCY1A1, GYPC, H2AC6, H2BC5, HAAO, HAPLN3, HAPSTR2, HDAC8, HES2, HES4, HLA-C, HLF, HMGB3, HMGCL, HMGCS1, HMOX1, HMX1, HNRNPH2, HOOK1, HOXB8, HRK, HS3ST5, HS6ST2, HSDL2, HSF2BP, HSPA2, HSPA4L, HSPB8, HSPG2, HTATSF1, HUNK, HVCN1, HYAL2, HYAL3, IARS2, ICA1, ICOSLG, ID2, IDH2, IDH3G, IDS, IER5L, IFI27L2, IFI44L, IFI6, IFIT3, IGF2, IGFBP4, IGFBP7, IGSF1, IGSF9, IKBKG, IL2RG, IL31RA, IL32, INHBB, INPP5D, IQANK1, IQCH, IRAK1, IRF6, IRF7, IRS2, IRS4, ISM1, ITGA9, ITGAX, ITGB2, ITGB8, ITIH5, ITPR3, JAGN1, JAKMIP1, JAKMIP2, JCAD, JPH4, KANK1, KANK3, KCNAB3, KCNQ1, KCNQ2, KCNT2, KHDRBS3, KIAA1217, KIAA1549L, KIAA1958, KIF1A, KIF26B, KIRREL1, KLF15, KLHL12, KLHL35, KLHL36, KLHL9, KNDC1, KRT17, KYAT3, LAGE3, LAMA3, LAMB1, LAMC2, LAMC3, LBX1, LBX2, LDOC1, LGALS3, LGALS3BP, LHX1, LMNA, LMOD1, LOXL2, LPAR3, LPCAT4, LRRC3, LRRC32, LRRN2, LSR, LSS, LUM, LYPLAL1, MAFA, MAFB, MAGEL2, MAMLD1, MAP7D1, MAP7D2, MAP7D3, MAPDA, MAPK4, MAPK8IP2, MDGA1, ME3, MECP2, MEIOC, MESP1, METRN, METRNL, MFAP2, MGST1, MID1IP1, MLC1, MLH3, MLXIPL, MMGT1, MMP17, MOB3C, MOCOS, MORC4, MORF4L2, MORN3, MOXD1, MPDU1, MPP1, MRAP2, MRC2, MTARC2, MTM1, MTMR1, MTMR14, MTNR1A, MTPAP, MTSS1, MVK, MYD88, MYO18B, MYO5B, MYRF, N4BP2L1, NANOS1, NAP1L2, NAV2, NDST4, NEIL1, NEXN, NFKBIA, NHS, NKX2-1, NLRC5, NLRX1, NME5, NMI, NOS2, NOTCH1, NPFFR2, NPR1, NPTX2, NPY, NR2E1, NSDHL, NSG1, NTF3, NTS, NUP62CL, NUPR1, NXPH4, NXT2, OCA2, ODAD3, OGDHL, OGG1, OLFML2A, OPN3, OSTN, OTUD1, OXCT1, OXGR1, OXLD1, PABIR2, PABIR3, PAK3, PAMR1, PANX2, PAPLN, PARP11, PARP14, PAX2, PCBP3, PCDH17, PCDHB2, PCDHGA11, PCDHGB5, PCDHGC3, PCK1, PCSK2, PCSK9, PCYT1B, PDE10A, PDE1A, PDE1B, PDE8B, PDZD4, PDZRN3, PENK, PEX11G, PGAP3, PGAP4, PGBD4, PGBD5, PGM2L1, PHF11, PHF6, PIK3CD, PIK3R6, PIMREG, PKP3, PLA2G4A, PLAC1, PLEKHA2, PLEKHH2, PLPP2, PLPP4, PLTP, PLXNA3, PMAIP1, PMEL, PNMA8B, PNPLA4, POF1B, POGLUT1, POU3F1, POU3F3, PPEF1, PPFIBP2, PPP2R2C, PPP2R3A, PRAC2, PRDM16, PREX2, PRIMA1, PRKAA2, PRMT2, PROX1, PRPS1, PRR29, PRR5L, PRRX1, PRTFDC1, PRUNE2, PSMD10, PTBP3, PTCHD4, PTGFR, PTGR1, PTH1R, PTN, PTP4A3, PTPDC1, PTPN14, PTPRD, PTPRE, PTPRO, PUDP, PXDN, QDPR, RAB20, RAB3B, RAB9B, RABL3, RAD18, RADX, RAI2, RANGRF, RAP2C, RASA3, RASL10B, RBFOX3, RBM24, RBM41, RBM43, RBMX2, RBP7, RBPMS2, RCAN2, RELB, RERG, RET, RGS17, RGS2, RGS3, RHBDF2, RHBDL3, RIMS2, RIOX1, RIPOR1, RIPPLY3, RNF128, RNF144A, RNF213, RNF227, RNPEP, RPL10, RPL36A, RPS6KA6, RTL8A, RTL8B, RTL8C, RTL9, RTN4RL1, RYR1, RYR2, SALL4, SAPCD2, SATB1, SCARA5, SCN3A, SCN5A, SDK2, SEC13, SELENOP, SEMA3A, SEMA3B, SEMA3F, SEMA6D, SEPTIN6, SERPINH1, SERPINI1, SEZ6L2, SGPP2, SH3BP5, SH3RF3, SHISA2, SHISA8, SHISAL1, SHOX2, SHROOM2, SIAE, SIK1, SIX3, SLC12A4, SLC12A8, SLC22A23, SLC24A4, SLC25A14, SLC25A43, SLC27A2, SLC27A3, SLC2A1, SLC2A10, SLC2A3, SLC35D3, SLC50A1, SLC6A3, SLC8A1, SLC9A3, SLC9A6, SLCO3A1, SLCO4A1, SLCO4C1, SLFN12, SLFN5, SLIT3, SLITRK2, SLITRK3, SMIM10L2B, SMIM14, SMIM3, SMOC2, SNAP25, SNCB, SNED1, SORBS1, SORBS2, SOSTDC1, SOX11, SOX21, SOX8, SOX9, SPANXN3, SPHK1, SPINK7, SPOCK2, SPTBN4, SQLE, SRD5A1, SRGAP3, SRP9, SRPK3, SRPX2, SSR4, SSX2IP, ST3GAL1, ST6GALNAC2, ST6GALNAC4, ST6GALNAC6, ST8SIA2, STAG1, STAG2, STK24, STOM, STRA6, STS, STX1B, STXBP5L, SULF2, SUSD1, SYN2, SYNGR3, SYT14, SYT7, SYT9, SYTL4, TAC1, TAF9B, TATDN2, TBC1D8B, TBX1, TCAIM, TCEAL1, TCEAL3, TCEAL4, TCEAL7, TCEAL8, TCEAL9, TCTA, TENM1, TEX30, TFCP2L1, TFPI, TFRC, TGFB1I1, TGFBI, THOC2, THOC6, TIGD7, TIMM8A, TLCD4, TLE5, TM7SF2, TMCO4, TMEM102, TMEM132A, TMEM132E, TMEM150C, TMEM154, TMEM164, TMEM185A, TMEM200A, TMEM200B, TMEM200C, TMEM54, TMEM63A, TMLHE, TMPPE, TMSB15B, TMSB15C, TMSB4X, TNFAIP3, TNFRSF12A, TNFRSF9, TP53, TP53I3, TP73, TPPP, TRABD2A, TRAPPC1, TRERF1, TRHDE, TRIM22, TRIM25, TRIM32, TRPC4, TRPC6, TSC22D3, TSHZ2, TSPAN11, TSPAN2, TSPAN6, TSPYL4, TTC39A, TUBB4A, TWIST2, UBAC2, UBE2L6, UBL4A, UCHL5, ULBP2, ULK2, UNC5B, UNCX, USP18, USP2, USP44, UTP14A, VASN, VBP1, VGLL3, VGLL4, VMA21, WDR31, WDR72, WHRN, WIPI1, WNK2, WNK4, WNT10B, WNT3A, WRAP53, XIAP, ZBTB46, ZBTB7B, ZBTB7C, ZC3H12B, ZCCHC18, ZDHHC12, ZDHHC13, ZDHHC9, ZFYVE28, ZIC2, ZNF134, ZNF185, ZNF232, ZNF239, ZNF26, ZNF275, ZNF280A, ZNF280C, ZNF334, ZNF33B, ZNF365, ZNF449, ZNF462, ZNF469, ZNF503, ZNF511, ZNF525, ZNF544, ZNF551, ZNF552, ZNF587B, ZNF738, ZNF75D

Column: mmc3.xlsx-Table_S4A-Table_S4A_Differentially_expressed_genes_between_before_transfection_and_24_hours_after_transfection
Genes (463): ABHD14B, ABTB2, ACAD10, ACADS, ACBD4, ACSBG1, ACSF2, ACTA1, ACVRL1, ADAM11, ADAM21, ADAMTS2, ADAMTS7, ADAMTSL4, ADAMTSL5, AGRN, ALDH1A3, ALDH1L1, ALKBH8, AMH, AMHR2, ANKAR, ANXA6, APOBEC3C, ARHGDIG, ARLN, ARRDC4, ARSA, ASIC1, ASMTL, ATF6B, ATG14, B9D1, BCAM, BCL6, BEND3, BFSP1, BGN, BICDL1, BLVRB, BRPF3, BST2, C11orf96, C14orf132, C1QL4, C1RL, C9orf152, CASQ1, CASS4, CBLN1, CCDC80, CCDC86, CCNJ, CDH3, CDKN1C, CDKN2B, CELSR3, CEND1, CEP19, CERS4, CFAP184, CFAP44, CFD, CGREF1, CHAC1, CHCHD10, CHORDC1, CHRNB4, CITED4, CLK1, CLK4, CNTN1, COL13A1, COL17A1, COL18A1, COL1A1, COL23A1, COL24A1, COL26A1, COL2A1, COL4A2, COL4A6, COL5A1, COL5A2, COL6A1, COL6A2, COL9A2, CPT1C, CRAT, CREBBP, CRELD1, CRLF1, CRYL1, CSPG4, CTBS, CTF1, CUL7, CYBA, CYP27B1, DCAF4L1, DDIT3, DEPP1, DHPS, DHRS2, DNAH17, DNAJB1, DNPH1, DPM3, DPYSL4, DUS3L, DUSP5, E2F8, EDIL3, EFHD1, EGFL7, EHBP1L1, EHD2, EMID1, EML2, EML3, EPOR, ETV5, ETV7, F10, FAH, FAHD2B, FAM222A, FAM76B, FBLN1, FBXO36, FBXO48, FCGBP, FCGRT, FEM1C, FGF9, FGFR3, FGFR4, FILIP1L, FKBP8, FOS, FOSB, FRG2B, FUOM, FXYD6, GAA, GABBR2, GADD45B, GALK1, GALNT5, GALNT6, GCC1, GCNA, GDF15, GOLGA6D, GOLGA8A, GORAB, GPC2, GPCPD1, GPM6A, GSN, GSTA4, GSTO2, GTF2IRD2, GTF2IRD2B, H1-2, H2AC6, H2BC12, H2BC12L, H2BC15, H2BC5, H3C14, H3C15, H3C6, H4C8, HAGHL, HAPLN2, HBA1, HBB, HBEGF, HBQ1, HCFC2, HDAC4, HEXIM1, HEXIM2, HEY2, HMGCS1, HMOX1, HOXC11, HSD17B14, HSD17B8, HSPA1L, HSPA6, HSPA8, HSPB1, HSPB8, HSPG2, HSPH1, ICAM4, ICAM5, ID1, ID2, ID3, IDH2, IER3, IER5L, IFI6, IFITM1, IFITM2, IFITM3, IFRD1, IGFBP5, IGSF9, IL16, IL31RA, INA, INHBA, INHBE, INO80D, INSIG1, IQSEC3, ITGA2B, JAK3, JUNB, KCNC1, KCNC3, KCNMB4, KIF17, KRCC1, KYAT1, LAMA5, LAMB2, LAMC3, LARGE2, LCA5L, LDOC1, LGALS3BP, LSMEM1, LTBP2, LTBP3, LTBP4, LYRM9, MACROD1, MAGEF1, MAK, MAPK3, MAPK8IP1, MATK, MED26, MELTF, MEX3B, MEX3C, MFAP2, MIMS2, MLLT11, MOSPD3, MRC2, MSANTD2, MYB, MYLK, MYRF, NABP1, NAPEPLD, NAT14, NBPF1, NCBP2AS2, NCOA5, NDRG1, NEDD9, NEFH, NEK11, NFATC2, NFATC4, NFKB1, NFKBIZ, NID2, NIPAL2, NIPSNAP1, NME3, NOTCH3, NPAS1, NPTXR, NR1D1, NR4A2, NRBP2, NRM, NSG1, NYNRIN, OGDHL, OLFML3, OSTN, OVGP1, PAG1, PALM, PANX2, PAPLN, PAPSS2, PAQR5, PAQR8, PAX5, PER2, PGAP3, PGM5, PHF21B, PIR, PLA2G4A, PLEKHB1, PLXND1, PMEL, PPM1J, PPP1R15A, PRKN, PRSS12, PTAFR, PTGIS, PTP4A3, PXDN, QPRT, RAB39A, RAB39B, RASGEF1B, RASSF1, RBAK, RBM19, RELB, RENBP, REXO5, RFX3, RIMBP3, RIMBP3B, RIMBP3C, RIMKLA, RPUSD1, RRAD, RRAS, RRP12, RSRP1, RTL8C, S100A1, S100A16, SARDH, SCG3, SCN3B, SCN8A, SCRN2, SDHAF4, SELENBP1, SEMA4G, SERPING1, SERTAD1, SESN2, SFT2D3, SH2D3C, SH2D5, SHANK1, SLC13A4, SLC16A2, SLC17A7, SLC1A3, SLC1A4, SLC22A31, SLC25A1, SLC29A4, SLC2A12, SLC33A2, SLC37A4, SLC3A2, SLC66A3, SLC6A17, SLC6A9, SLITRK3, SMAD6, SMIM10L2A, SMIM10L2B, SNCG, SNN, SNTA1, SOCS6, SPMIP5, SSH3, ST3GAL5, STAT6, STC2, STMN4, STMND1, STOX1, SUGCT, SULT1A1, SULT1A2, SYNGR4, SYP, SYT11, SYT12, SYT14, SYT6, SYTL1, TEAD2, TENT5A, TET3, TIPE1, TLCD2, TMED4, TMEM129, TMEM37, TMEM59L, TNFRSF12A, TNFRSF9, TNNC1, TNRC6C, TOB2, TP53I11, TP73, TRAPPC6A, TRIM22, TRIM52, TRMO, TRMT61A, TRPM4, TRPV2, TSPAN11, TSPAN18, TSPAN31, TSPO, TUBB4A, UCP2, UGT3A2, ULBP1, USH1C, VAMP2, VASN, VGF, WHAMM, YOD1, ZBTB14, ZBTB21, ZBTB40, ZCCHC12, ZDHHC24, ZFAND2A, ZFP2, ZFP30, ZKSCAN2, ZNF112, ZNF184, ZNF239, ZNF250, ZNF280B, ZNF425, ZNF449, ZNF461, ZNF467, ZNF525, ZNF547, ZNF566, ZNF583, ZNF594, ZNF596, ZNF721, ZNF780A, ZNF79, ZNF836, ZNF92, ZSCAN16, ZSWIM3

Column: mmc3.xlsx-Table_S4B-Table_S4B_Differentially_expressed_genes_between_before_transfection_and_72_hours_after_transfection
Genes (404): ABTB1, ACADS, ACAP3, ACSBG1, ACTN2, ADAM8, ADAMTS13, AGAP2, AGAP4, AGAP6, AGAP9, AKAP17A, AKNA, ALDH4A1, ALG14, ALKBH7, ALPK3, AMH, AOC2, AOC3, AP1G2, APOBEC3B, ARGLU1, ARNT2, ASIC3, ATG16L2, B3GALT9, BCL3, BEST1, BRICD5, BTD, BTG2, BTNL9, C19orf38, C1QTNF6, CACNB1, CAPN12, CAPRIN2, CBARP, CCDC14, CCDC150, CCDC57, CCDC78, CCNL1, CCNL2, CD70, CDK10, CDK5, CELSR3, CEND1, CFAP44, CFD, CGREF1, CHAC1, CHD5, CHRNA3, CHST3, CLDN15, CLK1, CLK3, CLK4, COL11A2, COL12A1, COL27A1, COL7A1, COMMD1, COQ3, CORO1A, COX16, CPT1B, CREBRF, CREBZF, CSAD, CYP27B1, DDIT3, DDIT4, DDX11, DDX17, DDX39B, DERL3, DGKI, DHRS2, DLG4, DMPK, DNAH1, DNAH17, DNHD1, DOC2A, DOCK3, DTD2, DUSP5, DUSP6, DUX4, DYNLT2, E2F2, E2F7, E2F8, EIF5AL1, ELAPOR1, EME2, ENO3, EPHA2, ERMAP, ESAM, ETV1, ETV4, ETV5, FAIM2, FAM193B, FAM227A, FAM229A, FAM76B, FBLL1, FBXO48, FCGBP, FGF9, FILIP1L, FMN1, FOSB, FSD1L, FUOM, FUT3, GABBR1, GABPB2, GADD45B, GDF15, GDPD3, GIGYF1, GLI1, GNB3, GOLGA6L10, GOLGA6L4, GOLGA6L9, GOLGA8A, GOLGA8B, GOLGA8N, GRIP2, GSDMB, GSTM1, H1-0, H1-2, H2AC11, H2AC20, H2AC6, H2BC11, H2BC12, H2BC12L, H2BC15, H2BC21, H2BC5, H3C10, H3C14, H3C15, H3C6, H4C14, H4C15, H4C5, H4C8, HAP1, HBB, HCFC2, HCN3, HDAC10, HDAC4, HES7, HSD17B8, HSF4, HSPA6, HTRA1, ID1, ID2, ID3, IER3, IER5L, IGFBP5, IL11, INAVA, INHBE, INSC, IRX4, ISG15, ITGA7, ITIH1, ITPR3, IZUMO4, JUNB, KCNN4, KDM6B, KHDC4, KIF1A, KIFC2, KLHL17, KLHL24, KMT2B, L3MBTL1, LCAT, LENG8, LIF, LIME1, LIPT2, LPAR2, LTB4R, LUC7L3, MAFB, MAFF, MAFK, MAMDC4, MAN2A2, MAP2K6, MAP3K12, MAPK15, MAPK8IP3, MEX3B, MICALL2, MISO1, MNMIP1, MNT, MPP3, MRPS17, MST1, MT-ND6, MUC1, MUC19, MXD1, MYB, MYO15B, MYSM1, MZF1, NABP1, NAP1L3, NAPEPLD, NEIL1, NFATC2, NFKB2, NFKBIZ, NKTR, NKX1-2, NOL12, NOXA1, NPDC1, NPIPA1, NPIPA2, NPIPA3, NPIPA5, NPIPA7, NPIPA8, NPIPA9, NPIPB15, NPIPB6, NPIPB9, NR1D1, NR4A2, OGT, OPRD1, OVGP1, PABPC1L, PAQR6, PARP6, PAXBP1, PDIA2, PER1, PER2, PGGHG, PHF1, PHF21B, PIDD1, PIGBOS1, PILRB, PIR, PKD1, PLA2G4C, PLA2G6, PLCXD1, PLGRKT, PLXNA3, PNCK, PNISR, PNMA8B, PNN, PNPLA7, PPL, PPP1R15A, PPP1R3E, PROCA1, PRPF38B, PRRT2, PTRH1, RAB39B, RAPGEF3, RASSF1, RELB, RFPL4A, RFPL4AL1, RFX3, RHBDL1, RHEBL1, RNF150, RRP12, RSRP1, SARDH, SCART1, SCN4A, SCNN1D, SEC31B, SELENOM, SERTAD1, SESN2, SH2D3C, SIK1, SLC22A15, SLC25A27, SLC25A29, SLC30A2, SLC3A2, SLC43A2, SLC9A2, SLC9A5, SMAD6, SOCS4, SOX18, SPACA6, SPRED2, SPRY4, SRRM2, STC2, STEAP1, STMN4, STMND1, STX1A, SULT1A4, SULT1C2, SYNGAP1, SYT11, TAF1D, TBC1D3, TBC1D3B, TBC1D3C, TBC1D3D, TBC1D3E, TBC1D3F, TBC1D3G, TBC1D3H, TBC1D3I, TBC1D3K, TBC1D3L, TBX2, TCIRG1, TENT5A, TEPSIN, TERT, THEM4, TMBIM4, TMEM100, TMEM141, TMEM37, TMEM74B, TNFRSF12A, TNFRSF9, TNK2, TNPO2, TNXB, TOP3B, TP73, TRAF1, TRIM52, TRIM73, TTBK1, TTC14, TTLL3, TUBGCP6, UBA7, ULBP1, UPK1B, USP49, VARS2, VEGFA, VGF, WBP1, WDR27, WDR90, WSB1, XRCC2, YJEFN3, YOD1, ZBTB40, ZDHHC11, ZDHHC11B, ZFC3H1, ZFP36, ZKSCAN8, ZNF121, ZNF184, ZNF276, ZNF331, ZNF441, ZNF449, ZNF566, ZNF585A, ZNF594, ZNF621, ZNF692, ZNF721, ZNF8, ZNF84

Column: mmc3.xlsx-Table_S4C-Table_S4C_Differentially_expressed_genes_between_72_hours_and_24_hours_after_transfection
Genes (412): ABCA7, ACADVL, ACAP3, ACBD4, ACCS, ACOX3, ACSF2, ACTL8, ACTN2, ACTRT3, ADAM11, ADAMTS10, ADAMTS13, ADAMTS7, ADAMTSL4, ADCY7, ADGRB2, ADGRL1, ADI1, AGAP2, AGRN, AKNA, ALG1, ALS2CL, AMT, ANKRD39, AP1G2, ARGLU1, ARHGEF40, ARRDC4, ARSA, ASIC1, ATG16L2, B4GALNT4, B9D2, BST2, BTG2, BTNL9, C14orf132, C1QL4, C1QTNF6, C1RL, C21orf58, C2CD4C, C4A, C4B, CAPN12, CAPRIN2, CASKIN1, CBARP, CCDC7, CCDC78, CCNL1, CCNL2, CD70, CDH23, CDH3, CDK10, CDK18, CDK5, CDK5RAP3, CDKN1A, CEACAM19, CENPS, CEP15, CFAP184, CGRRF1, CHRD, CLK2, COL12A1, COL13A1, COL17A1, COL18A1, COL1A1, COL23A1, COL24A1, COL27A1, COL2A1, COL4A5, COL4A6, COL5A1, COL5A2, COL6A1, COL6A2, COL7A1, COMMD8, CORO6, CPXM1, CRELD1, CRPPA, CSAD, CSPG4, CUL9, CYB5R4, CYP3A5, DDX11, DDX39B, DENND6B, DEPP1, DERL3, DHRS2, DLEC1, DLG4, DLL1, DMPK, DNAH17, DOC2A, DOCK6, DRAXIN, DUX4, DYNLT2, EBF4, EDIL3, EEF1A2, EHBP1L1, EME2, EML2, EML3, ENTPD7, EPHA2, EPHX4, ERAP2, FAIM2, FAM131C, FAM193B, FAM219B, FAM222A, FAM229A, FAXDC2, FBXL8, FBXO4, FCHSD1, FGFR3, FHIT, FLNC, FUNDC2, GAA, GABBR1, GALNT16, GATD1, GDF15, GDPD3, GIPR, GLI1, GNB1L, GNG2, GOLGA8A, GOLGA8B, GOLGA8N, GPC2, GPR153, GPR3, GRIK5, GRIP2, GSDMB, GTPBP2, H1-0, H1-2, H2AC20, H2AC6, H2BC15, H2BC21, H3C14, H3C15, H4C14, H4C15, H4C5, H4C8, HAGHL, HAUS1, HCN3, HDAC10, HES4, HES7, HLA-B, HLA-F, HSF4, HSPA6, HSPBP1, HSPG2, ICAM3, ICAM5, IFFO1, IL32, INA, INAFM1, INHBE, INSIG1, IQGAP3, IRX4, ISYNA1, ITGA7, ITGB4, ITIH1, ITPR3, JAM2, JOSD2, KANK3, KCNH3, KCNJ4, KHDC4, KIF17, KIFC2, KLHL17, L3MBTL1, LAMA1, LAMA5, LAMB1, LAMB2, LANCL2, LARGE2, LCA5L, LCAT, LENG8, LGALS3BP, LIF, LIPT2, LMTK3, LPAR2, LPAR5, LPIN3, LRP8, LRRC46, LRRC4B, LTB4R, LTBP3, LTBP4, MAFF, MAGEF1, MAMDC4, MAN2C1, MAP3K12, MAP4K2, MAPK15, MAPK8IP1, MAPK8IP3, MED31, MEIS3, MELTF, MLLT11, MLXIPL, MMP2, MNMIP1, MOV10, MRC2, MRPL1, MRPL54, MSRA, MST1, MUC19, MVP, MYCL, MYO15B, MYO18B, NBEAL2, NCOA5, NEIL1, NFATC4, NFKB2, NID1, NKD2, NKX1-2, NKX3-1, NLGN2, NOTCH3, NOXA1, NPIPA1, NPIPA8, NPIPA9, NPNT, NRBP2, NTNG2, OBSCN, PABIR2, PABPC1L, PAG1, PALM, PAN2, PANX2, PAPLN, PAQR6, PAQR8, PCED1A, PDCL3, PDE8B, PDIA2, PGGHG, PHF1, PHYKPL, PIDD1, PLA2G6, PLD3, PLEKHG5, PLEKHH2, PLIN4, PLXNB1, PLXND1, PNCK, PNISR, POLE4, PPFIA3, PPM1J, PROCA1, PRRT2, PRSS12, PSMA6, PTP4A3, PYROXD1, QPRT, RAB27B, RAB3B, RASA4, RASGEF1B, RASL11A, REEP2, RGL2, RHBDF1, RHBDL1, RIMBP3, RIMBP3B, RIMBP3C, RIMKLA, RIMS3, RNF150, RPP40, RRAS, SCART1, SCG3, SCN4A, SCNN1D, SEC11C, SEC31B, SELENOW, SEMA5B, SEMA6B, SEMA6C, SERTAD1, SFI1, SGSM2, SGSM3, SH2D5, SHC2, SLC1A4, SLC22A31, SLC25A27, SLC25A29, SLC29A4, SLC44A2, SLC6A17, SLC9A5, SNCG, SPEG, SRCAP, SSH3, ST6GALNAC6, STEAP1, STMN4, STRA6, SULT1A1, SYNGAP1, SYNGR3, SYNPO, SYP, SYTL1, TCIRG1, TERT, THBS3, TIGD1, TLCD3B, TMCO6, TMEM129, TMEM132A, TMEM59L, TMEM62, TMEM74B, TMEM94, TNFRSF13C, TNFRSF25, TNXB, TPM2, TRAF1, TRIM22, TRIM73, TRMO, TRMT11, TRPM4, TSACC, TSPAN10, TSPAN11, TSPYL4, TTLL11, TTLL3, TUBGCP6, TXNIP, UBA7, UNC13D, UNCX, VAMP2, VANGL2, VWDE, WDR27, WDR90, YJEFN3, YPEL3, ZCCHC12, ZFC3H1, ZNF32, ZNF35, ZNF385C, ZNF467, ZNF583, ZSCAN5A

Column: mmc4.xlsx-Table_S5A-Table_S5A_All_differentially_expressed_genes_across_AAV_production_timepoints_intersected_with_all_genes_either_up-_or_downregulated_in_high_AAV-producing_cell_lines
Genes (954): ABCA7, ABHD14B, ABTB1, ABTB2, ACAD10, ACADS, ACADVL, ACAP3, ACBD4, ACCS, ACOX3, ACSBG1, ACSF2, ACTA1, ACTL8, ACTN2, ACTRT3, ACVRL1, ADAM11, ADAM21, ADAM8, ADAMTS10, ADAMTS13, ADAMTS2, ADAMTS7, ADAMTSL4, ADAMTSL5, ADCY7, ADGRB2, ADGRL1, ADI1, AGAP2, AGAP4, AGAP6, AGAP9, AGRN, AKAP17A, AKNA, ALDH1A3, ALDH1L1, ALDH4A1, ALG1, ALG14, ALKBH7, ALKBH8, ALPK3, ALS2CL, AMH, AMHR2, AMT, ANKAR, ANKRD39, ANXA6, AOC2, AOC3, AP1G2, APOBEC3B, APOBEC3C, ARGLU1, ARHGDIG, ARHGEF40, ARLN, ARNT2, ARRDC4, ARSA, ASIC1, ASIC3, ASMTL, ATF6B, ATG14, ATG16L2, B3GALT9, B4GALNT4, B9D1, B9D2, BCAM, BCL3, BCL6, BEND3, BEST1, BFSP1, BGN, BICDL1, BLVRB, BRICD5, BRPF3, BST2, BTD, BTG2, BTNL9, C11orf96, C14orf132, C19orf38, C1QL4, C1QTNF6, C1RL, C21orf58, C2CD4C, C4A, C4B, C9orf152, CACNB1, CAPN12, CAPRIN2, CASKIN1, CASQ1, CASS4, CBARP, CBLN1, CCDC14, CCDC150, CCDC57, CCDC7, CCDC78, CCDC80, CCDC86, CCNJ, CCNL1, CCNL2, CD70, CDH23, CDH3, CDK10, CDK18, CDK5, CDK5RAP3, CDKN1A, CDKN1C, CDKN2B, CEACAM19, CELSR3, CEND1, CENPS, CEP15, CEP19, CERS4, CFAP184, CFAP44, CFD, CGREF1, CGRRF1, CHAC1, CHCHD10, CHD5, CHORDC1, CHRD, CHRNA3, CHRNB4, CHST3, CITED4, CLDN15, CLK1, CLK2, CLK3, CLK4, CNTN1, COL11A2, COL12A1, COL13A1, COL17A1, COL18A1, COL1A1, COL23A1, COL24A1, COL26A1, COL27A1, COL2A1, COL4A2, COL4A5, COL4A6, COL5A1, COL5A2, COL6A1, COL6A2, COL7A1, COL9A2, COMMD1, COMMD8, COQ3, CORO1A, CORO6, COX16, CPT1B, CPT1C, CPXM1, CRAT, CREBBP, CREBRF, CREBZF, CRELD1, CRLF1, CRPPA, CRYL1, CSAD, CSPG4, CTBS, CTF1, CUL7, CUL9, CYB5R4, CYBA, CYP27B1, CYP3A5, DCAF4L1, DDIT3, DDIT4, DDX11, DDX17, DDX39B, DENND6B, DEPP1, DERL3, DGKI, DHPS, DHRS2, DLEC1, DLG4, DLL1, DMPK, DNAH1, DNAH17, DNAJB1, DNHD1, DNPH1, DOC2A, DOCK3, DOCK6, DPM3, DPYSL4, DRAXIN, DTD2, DUS3L, DUSP5, DUSP6, DUX4, DYNLT2, E2F2, E2F7, E2F8, EBF4, EDIL3, EEF1A2, EFHD1, EGFL7, EHBP1L1, EHD2, EIF5AL1, ELAPOR1, EME2, EMID1, EML2, EML3, ENO3, ENTPD7, EPHA2, EPHX4, EPOR, ERAP2, ERMAP, ESAM, ETV1, ETV4, ETV5, ETV7, F10, FAH, FAHD2B, FAIM2, FAM131C, FAM193B, FAM219B, FAM222A, FAM227A, FAM229A, FAM76B, FAXDC2, FBLL1, FBLN1, FBXL8, FBXO36, FBXO4, FBXO48, FCGBP, FCGRT, FCHSD1, FEM1C, FGF9, FGFR3, FGFR4, FHIT, FILIP1L, FKBP8, FLNC, FMN1, FOS, FOSB, FRG2B, FSD1L, FUNDC2, FUOM, FUT3, FXYD6, GAA, GABBR1, GABBR2, GABPB2, GADD45B, GALK1, GALNT16, GALNT5, GALNT6, GATD1, GCC1, GCNA, GDF15, GDPD3, GIGYF1, GIPR, GLI1, GNB1L, GNB3, GNG2, GOLGA6D, GOLGA6L10, GOLGA6L4, GOLGA6L9, GOLGA8A, GOLGA8B, GOLGA8N, GORAB, GPC2, GPCPD1, GPM6A, GPR153, GPR3, GRIK5, GRIP2, GSDMB, GSN, GSTA4, GSTM1, GSTO2, GTF2IRD2, GTF2IRD2B, GTPBP2, H1-0, H1-2, H2AC11, H2AC20, H2AC6, H2BC11, H2BC12, H2BC12L, H2BC15, H2BC21, H2BC5, H3C10, H3C14, H3C15, H3C6, H4C14, H4C15, H4C5, H4C8, HAGHL, HAP1, HAPLN2, HAUS1, HBA1, HBB, HBEGF, HBQ1, HCFC2, HCN3, HDAC10, HDAC4, HES4, HES7, HEXIM1, HEXIM2, HEY2, HLA-B, HLA-F, HMGCS1, HMOX1, HOXC11, HSD17B14, HSD17B8, HSF4, HSPA1L, HSPA6, HSPA8, HSPB1, HSPB8, HSPBP1, HSPG2, HSPH1, HTRA1, ICAM3, ICAM4, ICAM5, ID1, ID2, ID3, IDH2, IER3, IER5L, IFFO1, IFI6, IFITM1, IFITM2, IFITM3, IFRD1, IGFBP5, IGSF9, IL11, IL16, IL31RA, IL32, INA, INAFM1, INAVA, INHBA, INHBE, INO80D, INSC, INSIG1, IQGAP3, IQSEC3, IRX4, ISG15, ISYNA1, ITGA2B, ITGA7, ITGB4, ITIH1, ITPR3, IZUMO4, JAK3, JAM2, JOSD2, JUNB, KANK3, KCNC1, KCNC3, KCNH3, KCNJ4, KCNMB4, KCNN4, KDM6B, KHDC4, KIF17, KIF1A, KIFC2, KLHL17, KLHL24, KMT2B, KRCC1, KYAT1, L3MBTL1, LAMA1, LAMA5, LAMB1, LAMB2, LAMC3, LANCL2, LARGE2, LCA5L, LCAT, LDOC1, LENG8, LGALS3BP, LIF, LIME1, LIPT2, LMTK3, LPAR2, LPAR5, LPIN3, LRP8, LRRC46, LRRC4B, LSMEM1, LTB4R, LTBP2, LTBP3, LTBP4, LUC7L3, LYRM9, MACROD1, MAFB, MAFF, MAFK, MAGEF1, MAK, MAMDC4, MAN2A2, MAN2C1, MAP2K6, MAP3K12, MAP4K2, MAPK15, MAPK3, MAPK8IP1, MAPK8IP3, MATK, MED26, MED31, MEIS3, MELTF, MEX3B, MEX3C, MFAP2, MICALL2, MIMS2, MISO1, MLLT11, MLXIPL, MMP2, MNMIP1, MNT, MOSPD3, MOV10, MPP3, MRC2, MRPL1, MRPL54, MRPS17, MSANTD2, MSRA, MST1, MT-ND6, MUC1, MUC19, MVP, MXD1, MYB, MYCL, MYLK, MYO15B, MYO18B, MYRF, MYSM1, MZF1, NABP1, NAP1L3, NAPEPLD, NAT14, NBEAL2, NBPF1, NCBP2AS2, NCOA5, NDRG1, NEDD9, NEFH, NEIL1, NEK11, NFATC2, NFATC4, NFKB1, NFKB2, NFKBIZ, NID1, NID2, NIPAL2, NIPSNAP1, NKD2, NKTR, NKX1-2, NKX3-1, NLGN2, NME3, NOL12, NOTCH3, NOXA1, NPAS1, NPDC1, NPIPA1, NPIPA2, NPIPA3, NPIPA5, NPIPA7, NPIPA8, NPIPA9, NPIPB15, NPIPB6, NPIPB9, NPNT, NPTXR, NR1D1, NR4A2, NRBP2, NRM, NSG1, NTNG2, NYNRIN, OBSCN, OGDHL, OGT, OLFML3, OPRD1, OSTN, OVGP1, PABIR2, PABPC1L, PAG1, PALM, PAN2, PANX2, PAPLN, PAPSS2, PAQR5, PAQR6, PAQR8, PARP6, PAX5, PAXBP1, PCED1A, PDCL3, PDE8B, PDIA2, PER1, PER2, PGAP3, PGGHG, PGM5, PHF1, PHF21B, PHYKPL, PIDD1, PIGBOS1, PILRB, PIR, PKD1, PLA2G4A, PLA2G4C, PLA2G6, PLCXD1, PLD3, PLEKHB1, PLEKHG5, PLEKHH2, PLGRKT, PLIN4, PLXNA3, PLXNB1, PLXND1, PMEL, PNCK, PNISR, PNMA8B, PNN, PNPLA7, POLE4, PPFIA3, PPL, PPM1J, PPP1R15A, PPP1R3E, PRKN, PROCA1, PRPF38B, PRRT2, PRSS12, PSMA6, PTAFR, PTGIS, PTP4A3, PTRH1, PXDN, PYROXD1, QPRT, RAB27B, RAB39A, RAB39B, RAB3B, RAPGEF3, RASA4, RASGEF1B, RASL11A, RASSF1, RBAK, RBM19, REEP2, RELB, RENBP, REXO5, RFPL4A, RFPL4AL1, RFX3, RGL2, RHBDF1, RHBDL1, RHEBL1, RIMBP3, RIMBP3B, RIMBP3C, RIMKLA, RIMS3, RNF150, RPP40, RPUSD1, RRAD, RRAS, RRP12, RSRP1, RTL8C, S100A1, S100A16, SARDH, SCART1, SCG3, SCN3B, SCN4A, SCN8A, SCNN1D, SCRN2, SDHAF4, SEC11C, SEC31B, SELENBP1, SELENOM, SELENOW, SEMA4G, SEMA5B, SEMA6B, SEMA6C, SERPING1, SERTAD1, SESN2, SFI1, SFT2D3, SGSM2, SGSM3, SH2D3C, SH2D5, SHANK1, SHC2, SIK1, SLC13A4, SLC16A2, SLC17A7, SLC1A3, SLC1A4, SLC22A15, SLC22A31, SLC25A1, SLC25A27, SLC25A29, SLC29A4, SLC2A12, SLC30A2, SLC33A2, SLC37A4, SLC3A2, SLC43A2, SLC44A2, SLC66A3, SLC6A17, SLC6A9, SLC9A2, SLC9A5, SLITRK3, SMAD6, SMIM10L2A, SMIM10L2B, SNCG, SNN, SNTA1, SOCS4, SOCS6, SOX18, SPACA6, SPEG, SPMIP5, SPRED2, SPRY4, SRCAP, SRRM2, SSH3, ST3GAL5, ST6GALNAC6, STAT6, STC2, STEAP1, STMN4, STMND1, STOX1, STRA6, STX1A, SUGCT, SULT1A1, SULT1A2, SULT1A4, SULT1C2, SYNGAP1, SYNGR3, SYNGR4, SYNPO, SYP, SYT11, SYT12, SYT14, SYT6, SYTL1, TAF1D, TBC1D3, TBC1D3B, TBC1D3C, TBC1D3D, TBC1D3E, TBC1D3F, TBC1D3G, TBC1D3H, TBC1D3I, TBC1D3K, TBC1D3L, TBX2, TCIRG1, TEAD2, TENT5A, TEPSIN, TERT, TET3, THBS3, THEM4, TIGD1, TIPE1, TLCD2, TLCD3B, TMBIM4, TMCO6, TMED4, TMEM100, TMEM129, TMEM132A, TMEM141, TMEM37, TMEM59L, TMEM62, TMEM74B, TMEM94, TNFRSF12A, TNFRSF13C, TNFRSF25, TNFRSF9, TNK2, TNNC1, TNPO2, TNRC6C, TNXB, TOB2, TOP3B, TP53I11, TP73, TPM2, TRAF1, TRAPPC6A, TRIM22, TRIM52, TRIM73, TRMO, TRMT11, TRMT61A, TRPM4, TRPV2, TSACC, TSPAN10, TSPAN11, TSPAN18, TSPAN31, TSPO, TSPYL4, TTBK1, TTC14, TTLL11, TTLL3, TUBB4A, TUBGCP6, TXNIP, UBA7, UCP2, UGT3A2, ULBP1, UNC13D, UNCX, UPK1B, USH1C, USP49, VAMP2, VANGL2, VARS2, VASN, VEGFA, VGF, VWDE, WBP1, WDR27, WDR90, WHAMM, WSB1, XRCC2, YJEFN3, YOD1, YPEL3, ZBTB14, ZBTB21, ZBTB40, ZCCHC12, ZDHHC11, ZDHHC11B, ZDHHC24, ZFAND2A, ZFC3H1, ZFP2, ZFP30, ZFP36, ZKSCAN2, ZKSCAN8, ZNF112, ZNF121, ZNF184, ZNF239, ZNF250, ZNF276, ZNF280B, ZNF32, ZNF331, ZNF35, ZNF385C, ZNF425, ZNF441, ZNF449, ZNF461, ZNF467, ZNF525, ZNF547, ZNF566, ZNF583, ZNF585A, ZNF594, ZNF596, ZNF621, ZNF692, ZNF721, ZNF780A, ZNF79, ZNF8, ZNF836, ZNF84, ZNF92, ZSCAN16, ZSCAN5A, ZSWIM3

Column: mmc4.xlsx-Table_S5A-Unnamed_1; mmc4.xlsx-Table_S5B-Table_S5B_Upregulated_genes_in_high_titer_at_all_timepoints
Genes (98): ABHD13, ARL10, BACE2, BCHE, BTNL9, CACNA1C, CAMKV, CCDC125, CCND1, CD3G, CDH23, CHST15, CLIC2, COL17A1, COL18A1, CREB3L4, CRTAP, CRYZL1, CSF1R, CSTB, CUL4A, DACH2, DCUN1D2, DIP2A, EEF1AKMT2, EGR2, ELFN1, EPHB1, ERCC5, FANCD2, FOXF1, GALNTL6, GHR, GRID1, HEMK2, HES2, HMGA2, HRK, ICOSLG, ID2, IL17RE, IL2RG, IL32, ING1, IRF1, ISM1, JAGN1, JAM2, KCNAB3, KCNB2, LAPTM4B, LRRC34, MATK, MTG1, MYD88, NANOS1, NAXD, NDUFV3, NPIPB6, NPIPB7, NPIPB8, NPIPB9, NRARP, NTF3, PAMR1, PCID2, PIK3R6, PLPP1, POF1B, PPEF1, PRKCD, RASSF1, RELB, RRP1, SHISA3, SHLD3, SLCO4A1, SMYD3, SPANXN3, STXBP5L, TFB2M, TMEM67, TNXB, TPP2, TRPC6, TTC17, UAP1L1, UBAC2, UBE2G2, UPF3A, WDR72, WNT10B, XDH, YBEY, ZNF117, ZNF280A, ZNF33B, ZNF692

Column: mmc4.xlsx-Table_S5A-Unnamed_2; mmc4.xlsx-Table_S5C-Table_S5C_Downregulated_genes_in_high_titer_at_all_timepoints
Genes (236): ABHD8, ACSS3, AGA, AGMAT, AKR7A2, ALDH1L2, AMIGO1, ANOS1, APH1B, APOBEC3B, APOBEC3C, APOBEC3F, ARG2, ARHGEF10L, ARHGEF5, ARMCX2, ARMCX3, ARMCX4, ASAH2, ASAH2B, ASAP3, ATAD3A, AURKAIP1, BCAM, BEX1, BEX2, BEX3, C14orf39, C6orf132, CAP2, CAPZB, CASP8, CD24, CDC42, CDK11B, CDK5, CDO1, CENPI, CEP70, CITED4, COL4A5, COL4A6, COL5A2, CPT1A, CRYBG1, CSNK1D, CTPS2, DCHS2, DDAH1, DDIT4L, DDX60L, DIAPH2, DLG3, DMD, DRAXIN, ECHDC2, EDNRB, ENPP2, EPCAM, EPDR1, EPPK1, ERRFI1, FADS2, FAM199X, FAM221A, FANCF, FASN, FHAD1, FOXO6, FRK, FRRS1L, GAA, GADD45A, GALE, GAREM1, GATA3, GLA, GLIS1, GNB1, GPRASP2, GRAMD2B, GREB1, GSPT2, GSTM4, GSTO2, HAPSTR2, HDDC3, HLA-C, HMOX1, HOXC10, HSPA2, HSPB8, HUWE1, ICA1, IFI27L2, IFI6, IGFBPL1, IMPACT, IQGAP1, IRF6, IRS4, ITPKA, ITPKB, KDM1A, KLF6, KLHL9, KRT17, LAMA3, LDLRAP1, LGALS3, LIMCH1, LITAF, LMO7, LMOD1, LTBR, MAD2L2, MAGED1, MAN1C1, MAOB, MAPK13, MCTP2, MEIOC, MESP1, MFAP2, MGST1, MID1, MIXL1, MLH3, MOCOS, MORC4, MORF4L2, MTHFR, MTOR, MYCBP2, MYH14, NAXE, NBPF3, NHSL3, NME5, NMI, NOC2L, NR2E1, OAS3, OCIAD2, OTUD5, OTX2, OXCT1, PARK7, PARP14, PCDHGB5, PCDHGC3, PCSK1N, PCYT1B, PDPN, PGD, PGM2L1, PHACTR1, PHYHD1, PIEZO2, PIK3CD, PLEKHA2, PLEKHG4B, PLTP, PNPLA4, POU4F1, PRDM2, PRR29, PRTFDC1, PTGIS, PTGR1, QDPR, RAB3B, RAB9B, RADX, RANBP9, RASL10B, RBM24, RBM43, RBP7, RIOX1, RIPK1, RIPPLY3, RPS6KA1, RPS6KA6, SCD5, SEPTIN6, SERPINB6, SERPINH1, SHOX2, SIAE, SLC25A4, SLC27A2, SLC38A10, SLIT2, SMIM3, SOCS3, SORBS2, SOX11, SP140L, SRM, SSU72, STC1, STMN1, STPG1, TAC1, TCEAL1, TCEAL4, TCEAL7, TCEAL8, TCEAL9, TDRD7, TEX30, TLE5, TMCO4, TMEM170B, TMEM63A, TMSB15B, TMSB15C, TMSB4X, TNFRSF12A, TP53I3, TPGS2, TRIB2, TSPYL2, TTC39A, ULK2, USP11, USP18, VPS13D, WDTC1, WNK2, ZNF141, ZNF219, ZNF43, ZNF737, ZNF738
